Paper: PMC9744782
Source: Rummagene, which extracts columns of genes from supplementary tables. Genes are given as human symbols even where the study used another organism, and not in the table's order.

Column: Table_2.xlsx-Sheet1-34_Differentially_expressed_CMRGs
Caption: CMRGs were identified between 496 LUAD and 59 normal tissues ( Figure 1A ; **Table S2**)  Differentially expressed CMRGs  Click here for additional data file
Genes (32): ABCB6, ACR, AOC1, AOC3, AP1S1, AQP1, CDK1, COA6, CP, CYP1A1, DCT, F5, F8, FOXO1, HAMP, HEPHL1, IL1A, JUN, LOXL2, MAPT, MT1A, MT1H, MT1M, S100A12, SLC31A2, SNCA, SOD3, SORD, STEAP1, STEAP2, STEAP4, TFRC

Column: Table_1.xlsx-Sheet1-Copper_metabolism-related_genes
Caption: Copper metabolism-related genes were downloaded from Molecular Signatures Database v7.5.1 (MsigDB) ( **Table S1**)  Copper metabolism-related genes  Click here for additional data file
Genes (128): AANAT, ABCB6, ACR, ADAM10, ADAM17, ADAM9, ADNP, AFG2A, AKT1, ALB, ANG, ANKRD9, AOC1, AOC2, AOC3, AP1B1, AP1S1, APC, APOA4, APP, AQP1, AQP2, ARF1, ATOX1, ATP13A2, ATP5F1D, ATP6AP1, ATP6V0A2, ATP7A, ATP7B, BACE1, BECN1, CASP3, CCDC22, CCND1, CCS, CDK1, COA6, COG2, COMMD1, COX11, COX17, COX19, CP, CUTA, CUTC, CYP1A1, DAXX, DBH, DCT, F5, F8, FKBP4, FOXO1, FOXO3, GPC1, GSK3B, HAMP, HEPH, HEPHL1, HSF1, IL1A, JUN, LACC1, LCAT, LOX, LOXL1, LOXL2, LOXL3, LOXL4, MAP1LC3A, MAPT, MDM2, MMGT1, MOXD1, MT-CO1, MT-CO2, MT1A, MT1B, MT1E, MT1F, MT1G, MT1H, MT1HL1, MT1M, MT1X, MT2A, MT3, MT4, MTF1, MTF2, NFE2L2, OR5AR1, P2RX4, PAM, PARK7, PIK3CA, PRND, PRNP, PTEN, RNF7, S100A12, S100A13, S100A5, SCO1, SCO2, SLC11A2, SLC31A1, SLC31A2, SNAI3, SNCA, SNCB, SNCG, SOD1, SOD3, SORD, SP1, STEAP1, STEAP2, STEAP3, STEAP4, SUMF1, TFRC, TMPRSS6, TP53, TYR, XAF1, XIAP

Column: Table_3.xlsx-Sheet1-Univariate_Cox_regression_analysis_of_34_differentially_expressed_CMRGs
Caption: Cox regression analysis showed that 11 CMRGs were associated with OS (P < 0.05, **Table S3**)  Univariate Cox regression analysis of differentially expressed CMRGs  Click here for additional data file
Genes (33): ABCB6, ACR, AOC1, AOC3, AP1S1, AQP1, CDK1, COA6, CP, CYP1A1, DCT, F5, F8, FOXO1, HAMP, HEPHL1, IL1A, JUN, LOXL2, MAPT, MT1A, MT1H, MT1M, S100A12, SLC31A2, SNCA, SOD3, SORD, STEAP1, STEAP2, STEAP4, TFRC, TMED7
